Paper: PMC12016563
Source: Rummagene, which extracts columns of genes from supplementary tables. Genes are given as human symbols even where the study used another organism, and not in the table's order.

Column: qzae031.nxml-Table_2-Nearest_gene
Genes (5): CREB3L1, MAU2, GCM1, PNPLA3, APOE

Column: qzae031.nxml-Table_3-Nearest_gene
Genes (6): PDE4C, PNPLA3, GCM1, MAU2, CREB3L1, GCKR
